Paper: PMC12246493
Source: Rummagene, which extracts columns of genes from supplementary tables. Genes are given as human symbols even where the study used another organism, and not in the table's order.

Column: 41467_2025_61605_MOESM4_ESM.xlsx-Suppl_Fig_2b-Supplementary_Fig_2b_Expression_of_genes_in_skeletal_muscle
Genes (10): AMPD1, BCAS2, CSDE1, DENND2C, NRAS, SIKE1, SYCP1, TRIM33, TSHB, TSPAN2
